Paper: PMC7573224
Source: Rummagene, which extracts columns of genes from supplementary tables. Genes are given as human symbols even where the study used another organism, and not in the table's order.

Column: fgene-11-573429.nxml--Gene_name
Caption: 2018; Plasschaert et al., 2018; Zacharias et al., 2018; Vieira Braga et al., 2019; **Table 1**  Annotation of pulmonary epithelial subtypes cells based on the maker geneSFTPCNAPSASFTPDPGCSFTPA1TM4SF1SLC34A2ABCA3CAV1AGERRTKN2C20orf85C11orf88C1orf192ATPIF1ALDH3B1SCGB1A1HLA-DRACD74HLA-DRB1CTSCFXYD6TPM1ID3JADE1TMEM160
Genes (26): NAPSA, TPM1, CAV1, ABCA3, CFAP126, JADE1, PGC, FXYD6, TM4SF1, HLA-DRB1, SFTPD, HLA-DRA, CIMIP1, ATP5IF1, SCGB1A1, CD74, SLC34A2, CTSC, AGER, TMEM160, SFTPA1, ALDH3B1, RTKN2, ID3, HOATZ, SFTPC
